Source: Rummagene, which extracts columns of genes from supplementary tables. Genes are given as human symbols even where the study used another organism, and not in the table's order.

Genes (43): ABCB11, ADAM10, ADGRF4, AKAP6, AURKB, B4GALT1, BATF, CCL2, CD28, CDC45, CDC6, CXCL3, CYP1A1, DCHS1, E2F2, E2F8, EREG, ESPL1, F2RL1, FOXA1, GJB2, GPER1, HJURP, HMGA1, HMGA2, IDO1, IFIT1, IL33R, INSC, LBH, MSX2, NPTX1, NUF2, OAS1, OPN1LW, ORC1, PCDHB15, PMAIP1, PREX1, SLCO4A1, SPC25, SULT1B1, TBX1
Column: NIHMS2045162-supplement-Supplementary_Table_4.xls-GO_MEMKSHV_KSKSHV_short_term-core_enrichment

Genes (51): ADAM10, AIM2, AREG, AURKB, BATF, CCL13, CD28, CDC45, CDC6, CDH26, CMPK2, CRB1, CYP1A1, E2F8, EREG, ESPL1, F2RL1, FOXA1, GINS1, GPER1, HELLS, HMGA1, HORMAD2, IDO1, IFIH1, IFIT1, IFNA1, IGF1, IL33, KIF25, LPAR3, MX1, MYOCD, NCAPH, NDC80, NTSR1, NUF2, OAS1, OASL, OPN1LW, PECAM1, PROX1, PTPN22, SFR1, SLCO1A2, SPC25, SPRY2, SULT1B1, TBX1, UBE2C, UCN2
Column: NIHMS2045162-supplement-Supplementary_Table_4.xls-GO_MEMKSHV_KSKSHV_short_term-Unnamed_10

Genes (64): AKR1C4, AURKB, BATF, BIRC5, CA2, CCL13, CD28, CDC45, CDC6, CDH2, CDT1, CEP55, CHTF18, CXCL3, CXCL8, DHRS9, DLGAP5, E2F8, EREG, ESCO2, ESPL1, F2RL1, FOXA1, GINS1, GNA14, GPER1, HMGA1, HORMAD2, IDO1, IFIH1, IFIT1, IFNA1, IL1B, IL33R, IRGM, KIF14, KIF25, KIF2C, LMCD1, MCM10, MYO1E, NCAPH, NDC80, NDRG4, NUF2, OAS1, OAS2, OASL, ORC1, PCDHB6, PLAT, PLK1, PRRT1, PTPN22, RECQL4, RELN, RIGI, ROBO4, RSAD2, SFRP2, SPC25, SPRY2, UBE2C, ZAP70
Column: NIHMS2045162-supplement-Supplementary_Table_4.xls-GO_MEMKSHV_KSKSHV_short_term-Unnamed_11

Genes (71): ADAMTS18, ADAMTS7, AKR1C1, AURKB, BIRC5, BRSK2, BUB1B, CCL2, CD28, CD96, CDC20, CDC45, CDC6, CDC7, CDCA8, CDK1, CDT1, CENPA, CMPK2, CXCL3, CXCL8, CYP1A1, CYSLTR2, DUOX2, E2F8, EFNB2, EREG, F2RL1, FAT4, FOXA1, GINS1, GPER1, HERC5, HJURP, HORMAD2, IDO1, IFIH1, IFNA1, IL18, IL1B, IL33, ITGA2, KIF18B, KIF2C, MBP, MX1, MYO1E, NCAPG, NDC80, NOX5, NUF2, OAS2, OAS3, OASL, ORC1, PECAM1, PGM5, PLK1, POLQ, PTPN22, RIGI, RSAD2, SFR1, SFRP1, SH2B3, SPC25, SPRY2, SYCE1L, TREX1, UBE2C, WDR62
Column: NIHMS2045162-supplement-Supplementary_Table_4.xls-GO_MEMKSHV_KSKSHV_short_term-Unnamed_12

Genes (77): ABCC11, ADAMTS18, ADAMTS7, AURKA, AURKB, BIRC5, BUB1B, CAPN2, CCL2, CCL7, CD177, CD28, CDC6, CDCA5, CDCA8, CDK1, CENPA, CENPK, CIITA, CNTN2, CRLF2, CXCL3, CXCL8, CYP1A1, DLGAP5, E2F1, EFNB2, ESPL1, F2RL1, FBXO5, GALR2, GINS1, GPER1, HERC5, HORMAD2, IFIH1, IFIT1, IFNE, IL18, IL1B, IL33R, JADE2, KIF14, KIF20A, KIF25, KNL1, LCE2A, MCM10, MCM5, NCAPH, NDC80, NOTCH4, NOX4, NUF2, OAS2, OAS3, OASL, ORC6, PDE2A, PLAT, PLK1, PRDM5, PTPN22, RAD51, RELN, RIGI, RSAD2, SPC25, SYCE1L, TBC1D21, TENM3, THBD, TNFAIP3, TNFRSF1B, TNFSF4, UCN2, USP18
Column: NIHMS2045162-supplement-Supplementary_Table_4.xls-GO_MEMKSHV_KSKSHV_short_term-Unnamed_13

Genes (81): ADRB2, AMIGO2, AURKA, AURKB, BIRC5, BUB1B, CCDC80, CCL2, CCL5, CCL7, CCNB2, CD22, CD28, CD96, CDC20, CDC45, CDC7, CDCA8, CDK1, CDT1, CENPA, CENPI, CHRM3, CHTF18, CMPK2, CNIH3, CRLF2, CXCL8, CYP1A1, DPF3, ESCO2, ESPL1, F2RL1, FAM111B, GINS2, GPER1, GPSM2, HORMAD2, IFIH1, IFIT1, IFNE, IFRD1, IL18R1, IL1B, IL33R, ISG15, MCM3, MCM5, MX1, NCAPH, NDC80, NKX2-6, NUF2, OAS3, OASL, OPN1LW, ORC1, PDE2A, PKIA, PLK1, PNP, PRDM5, PTPN22, PTPRF, RAPGEF3, RECQL4, RIGI, RRM2, RSAD2, SFRP1, SPC25, STING1, THBD, TICAM2, TNFRSF1B, TNFSF4, UBE2C, USP18, USP44, WDR62, ZWINT
Column: NIHMS2045162-supplement-Supplementary_Table_4.xls-GO_MEMKSHV_KSKSHV_short_term-Unnamed_14

Genes (100): ASPM, AURKB, BATF2, BIRC5, BLM, BUB1B, CCDC80, CCL2, CCNB1, CD28, CD96, CDC20, CDC6, CDCA5, CDT1, CENPA, CENPF, CEP55, CIITA, CIT, CMPK2, COL8A1, CXCL1, CXCL6, CYP1A1, DLGAP5, DTL, DUOX2, E2F1, EREG, ESCO2, ESPL1, FGF16, GBP4, GINS1, GINS2, GINS4, GPER1, GPSM2, HOXA13, IFIH1, IFIT1, IFNA13, IFNE, IKBKB, IL18, IL33, IRF1, ISG15, KIF14, KIF18B, KLRC1, MCM10, MX1, MYB, NCAPH, NDC80, NOG, NOX4, NTSR1, NUF2, OAS2, ORC1, ORC6, PCDHB3, PLA2G4A, PLK1, PMAIP1, POLA2, POLQ, PPARG, PRAP1, PROX1, PSCA, PTHLH, PTPN22, RAD51, RAD51AP1, RECQL4, RIGI, RRM2, RSAD2, SERPINB2, SLC8A2, SLIT2, SPAG5, SPC24, SPC25, SPRY1, SPRY2, STING1, SVIL, TGFBR2, TICAM2, TNFAIP3, TOP2A, UBE2C, USP18, VCAM1, ZWINT
Column: NIHMS2045162-supplement-Supplementary_Table_4.xls-GO_MEMKSHV_KSKSHV_short_term-Unnamed_15

Genes (95): ADRB2, APOBEC3B, AURKA, AURKB, BIRC5, BRCA2, BUB1, BUB1B, C3AR1, CAMK2A, CCL2, CCNB2, CCNE2, CD14, CD22, CD96, CDC20, CDC45, CDC6, CDC7, CDCA5, CDCA8, CDK1, CDT1, CELSR1, CENPA, CENPE, CENPX, CHTF18, CNTD1, COL8A1, CRLF2, CXCL1, CXCL8, CYP1A1, DTL, DUOX2, F2RL1, FCER1G, GLI1, GPER1, GPSM2, HMCN1, IFIH1, IFIT1, IFNA13, IFNE, IL1B, IL33, IL4R, INCENP, IRAK2, IRF1, ISG15, ITGA2, KIF14, KIF18B, KIF20A, KIF25, MCM3, NAV2, NCAPG, NCAPH, NDC80, NKX2-6, NUF2, OAS2, OAS3, PECAM1, PLK1, POLQ, PTPN22, RAD51, RAPGEF3, RECQL4, RIGI, RSAD2, RTN4R, S1PR3, SAPCD2, SHFL, SOCS1, SPAG5, SPC25, SPRY1, STING1, STX1A, SULF1, THBD, TNFRSF11A, TNFSF4, TREX1, TTK, UBE2C, USP18
Column: NIHMS2045162-supplement-Supplementary_Table_4.xls-GO_MEMKSHV_KSKSHV_short_term-Unnamed_16

Genes (98): ADRA1B, ANLN, ANXA1, APOBEC3B, ATAD5, AURKA, AURKB, BIRC5, BLM, BUB1B, C3AR1, CCL13, CCL2, CD14, CD28, CD80, CDC20, CDC6, CDCA5, CDCA8, CDK1, CDT1, CENPE, CGAS, CHRM3, CRLF2, CXCL8, DLGAP5, DTL, EDNRA, FBXO5, FCGR1A, FOXM1, GATA6, GEM, GINS4, GPSM2, HASPIN, HMGA2, IFIH1, IFIT1, IFNA13, IFNE, IKBKB, IKBKE, IL1B, IL31RA, IL33, IL33R, IL4R, INCENP, IRAK2, IRF1, IRGM, KCNN4, KIF18B, KIF25, KLRC1, MCM3, MCM5, MYOT, NDC80, NLRP3, NOG, NUF2, OAS2, ORC1, PAX6, PHLDB2, PLK1, PMAIP1, PODXL, POLQ, PRAP1, PROX1, PTPN22, RAD54L, RIGI, SAPCD2, SLIT2, SPAG5, SPC24, SPC25, SPRY1, STING1, SULF1, TENM2, TGFA, TLR3, TLR4, TNFAIP3, TNFRSF1B, TNFSF4, TOP2A, TREX1, TSLP, WDR76, ZWINT
Column: NIHMS2045162-supplement-Supplementary_Table_4.xls-GO_MEMKSHV_KSKSHV_short_term-Unnamed_17

Genes (100): ANXA1, APOBEC3B, AREG, ARHGAP22, ASPM, ATP1A2, AURKA, AURKB, BDKRB1, BIRC5, BLM, BRCA2, BUB1B, C3AR1, CAMK2A, CCNB1, CD22, CD28, CD96, CDC20, CDC25A, CDC45, CDC6, CDCA8, CENPA, CENPO, CGAS, CYP1A1, DBF4B, DUSP1, E2F1, ESCO2, FBXO5, FGF2, GEM, GINS1, GLI1, GLP2R, GPSM2, GSDMC, HMGA2, HTRA2, IFIH1, IFIT3, IFNA13, IL18, IL1B, IL4R, IRAK2, IRF1, ISG15, JADE2, KIF14, KIF25, MCM3, MCM5, MX1, MYD88, NCAPG, NDC80, NEK2, NLRP3, NR4A2, NUF2, OAS2, OAS3, PAK3, PAX6, PCDHGA8, PDE4D, PHLDB2, PLAU, PLK1, POLB, PROX1, PSG5, PTPN22, PTTG1, REC114, RIGI, S1PR3, SAPCD2, SLIT2, SLX1A, SMC2, SPC24, SPOCK2, SPRY1, STING1, SVIL, SYCE1L, TLR3, TLR4, TMEM100, TNFAIP3, TREX1, TRIP13, TSLP, USP18, WNT16
Column: NIHMS2045162-supplement-Supplementary_Table_4.xls-GO_MEMKSHV_KSKSHV_short_term-Unnamed_18

Genes (93): ADGRG1, ADH1C, AJAP1, APOBEC3B, ATAD5, AURKA, BCR, BIRC5, BLM, BRSK2, CADM1, CCL26, CCNB1, CD80, CD96, CDC25B, CDCA8, CDK1, CENPT, CGAS, CHTF18, CIT, CLSTN2, COL15A1, CXCL6, CYP1A1, DLGAP5, DSP, DTL, E2F1, E2F8, EDNRA, EREG, ESCO2, FEN1, GATA6, GHRL, GINS2, GINS4, HMGA2, IFIH1, IFIT1, IFNA1, IFNA13, IKBKE, IL18, IL1B, IL33R, INCENP, IRF3, ITGA2, KCNN4, KIF20A, KIF4A, LRFN5, MAP4K4, MCM4, MCM5, MMRN2, NCAPH, NDC80, NEK2, NUF2, NUSAP1, OAS3, PAK3, PAX6, PBK, PKMYT1, PLK1, PPARG, PRAP1, PROX1, RIGI, RSAD2, SAPCD2, SGO2, SPAG5, SPC25, SPOCK2, SPRY1, SPRY2, STING1, TGFA, TICRR, TJP2, TLR3, TLR4, TNFAIP3, TNFRSF1B, TREX1, USP18, ZWINT
Column: NIHMS2045162-supplement-Supplementary_Table_4.xls-GO_MEMKSHV_KSKSHV_short_term-Unnamed_19

Genes (91): ADAMTS1, AKR1C2, AURKA, AURKB, BCAR3, BIRC5, BRCA2, BRME1, BUB1B, CACNG8, CCL2, CCL5, CCNB2, CD177, CDC20, CDC25A, CDCA8, CDK1, CDT1, CIT, COL15A1, COL3A1, DBF4B, E2F1, FANCD2, FCGR1A, FEN1, FGF2, FGL2, GINS3, GINS4, GNA14, HEG1, HGF, HMGA2, IFIH1, IKBKE, IL18, IL1B, IL7, IRAK2, IRF1, IRF3, IRF7, ISG15, ITGA2, KIF2C, KLF4, MAPKAPK3, MCM4, NCAPG, NCAPH, NDC80, NEK2, NGEF, NLRC5, NUF2, OAS3, PAK3, PAX6, PCDHB8, PDE4D, PLXNA2, PRC1, PRIM1, PROX1, PSMC3IP, PTGER2, PTPN22, PTPRD, PTTG1, PYCARD, RACGAP1, RAD51, RASAL3, RFTN2, RIGI, RRM2, SAPCD2, SPAG5, SPC24, STING1, SYCE1L, TLR4, TNFAIP3, TNFRSF1B, TNFSF4, TRAPPC12, USP44, XAF1, ZWINT
Column: NIHMS2045162-supplement-Supplementary_Table_4.xls-GO_MEMKSHV_KSKSHV_short_term-Unnamed_20

Genes (99): AIM2, AKR1C4, ANXA1, ASPM, AURKA, BIRC5, BRCA2, BUB1, BUB1B, CCL26, CCL7, CCNB1, CD274, CDC20, CDC45, CDCA5, CDCA8, CDK1, CDT1, CENPF, CGAS, CLSPN, COL3A1, COMP, CXCL1, CXCL6, CYP24A1, DKK2, DLGAP5, DSP, DTL, ECT2, ESCO2, F12, FANCM, FEN1, GINS2, HTRA2, IFIT3, IL1B, IL33, IL33R, IL4R, IRAK2, IRF1, IRF3, ISG15, ISG20, ITGAL, ITGB6, KIF14, KIF22, KNTC1, LGALS9, LRFN5, MAPKAPK3, MCM2, NDC80, NFKBIA, NLRC5, NUF2, NUSAP1, OAS3, OPN1MW3, PAX6, PCDHB2, PDE2A, PKIA, PLK1, POLA2, POLB, PRC1, PRIM2, PROM2, PROX1, RAD51, RBM47, RFTN2, RIGI, ROBO4, RTEL1, RTN4R, SGCD, SHFL, SIPA1, SIRT6, SPAG5, SPC24, STX1B, TGFA, TICAM1, TICRR, TJP2, TLR3, TNFAIP3, TNFRSF1B, TREX1, USP44, ZWINT
Column: NIHMS2045162-supplement-Supplementary_Table_4.xls-GO_MEMKSHV_KSKSHV_short_term-Unnamed_21

Genes (96): ADAMTS1, AIM2, APLP1, ARHGAP29, BDKRB1, BIRC5, BUB1, BUB1B, CCL2, CCL5, CCNB1, CCNB2, CD14, CD274, CDC25A, CDC45, CDC7, CDCA8, CDK1, CENPF, CGAS, CHST8, CIT, CLCF1, COMP, CYP1A1, DDX11, DLGAP5, DPF3, DTL, E2F1, EPHA2, FANCM, FBXO5, GABBR2, GINS3, GPER1, GPSM2, HBEGF, HEG1, IFIT2, IFNA1, IKBKE, IL1B, IL33, IL4I1, INCENP, IRF3, IRF7, ISG15, ISG20, KIF14, KIF2C, KLRC1, KNTC1, LGALS9, MAP4K4, MAPK11, MCM4, MCM7, MMRN2, NCAPH, NDC80, NECTIN4, NFKBIA, NUSAP1, OAS3, ORC6, PARP9, PCDHGA6, PDE4B, PLK1, PLSCR1, POLG2, POLR3A, PROX1, PTPN22, RACGAP1, RAD51AP1, RBM47, RGS4, RORB, SACK1D, SH2B3, SPC24, TGFA, TICAM1, TLR3, TLR4, TNFAIP3, TNFRSF11A, TSLP, USP18, USP44, ZAP70, ZWINT
Column: NIHMS2045162-supplement-Supplementary_Table_4.xls-GO_MEMKSHV_KSKSHV_short_term-Unnamed_22

Genes (92): ADAMTS17, AKR1C2, APLP1, ASB2, ASPM, AURKA, BUB1, BUB1B, CCL5, CCL7, CCNB1, CCNE2, CD14, CD96, CDC20, CDC25C, CDC45, CDC7, CDCA8, CDK1, CDT1, CXCL6, DBF4B, DLGAP3, DLGAP5, ECT2, FCER1G, FCGR1A, GALR2, GHRL, GINS3, GINS4, HASPIN, IFIH1, IKBKE, IL33, IRF3, IRF7, ISG15, ISG20, KIF14, KIF4A, MAD2L1, MAP1S, MAP2K5, MAPKAPK3, MAPT, MAVS, MCM2, MCM3, MCM5, MIS18A, NCAPG, NDC80, NEK2, NES, NGEF, NLRC5, NUF2, PAK3, PBK, PCSK1, PKIA, PLK1, PPARG, PTGER4, PYCARD, RAPGEF3, RASA1, RDH12, RECQL, RECQL4, RTEL1, SACK1D, SAMHD1, SGCD, SH2B3, SHB, SLIT2, SPC24, TGFA, TICAM1, TICAM2, TLR3, TLR4, TNFAIP3, TNFRSF1B, TOP2A, TRAIP, TTK, USP18, ZAP70
Column: NIHMS2045162-supplement-Supplementary_Table_4.xls-GO_MEMKSHV_KSKSHV_short_term-Unnamed_23

Genes (91): ADAMTS17, ADGRG6, AIM2, AKR1C3, ANLN, BCL2L1, BIRC5, BUB1B, C3AR1, CAMK2N1, CCDC69, CCL2, CCL26, CCL5, CCNB1, CDC7, CDCA5, CDK1, CENPA, CENPE, CENPX, CXCL1, CXCL5, CXCL6, CXCL8, DBF4, DLGAP3, DLGAP5, DTL, EGR1, EHF, FBXO5, GINS3, GPR3, GPSM2, H2AX, HASPIN, IKBKB, IL1B, IL33, IL7, INCENP, IRF7, ISG20, KCNJ8, KIF14, LPXN, MACIR, MAP1S, MAPK11, MAPKAPK3, MAVS, MCM2, MCM3, MCM4, MYD88, NCAPG, NEK2, NETO2, NFKBID, NLRC5, OAS3, PAK3, PARP14, PCDHB11, PDE4B, PLK1, POLB, POLQ, PPP1R10, PYCARD, RAD54L, RBM47, RIGI, SACK1D, SAMHD1, SHFL, SIPA1, SPC24, SVIL, SYT7, TGFA, TGFBR1, TICAM1, TNFAIP3, TSLP, TTK, USP44, ZAP70, ZNF469, ZWINT
Column: NIHMS2045162-supplement-Supplementary_Table_4.xls-GO_MEMKSHV_KSKSHV_short_term-Unnamed_24

Genes (95): ALPK2, ANXA1, ASB2, BIRC5, BLM, BRCA1, BUB1, BUB1B, CCL5, CD14, CDC25B, CDC25C, CDCA8, CDT1, CENPA, CENPE, CHRM3, CLSPN, CNTD1, CXCL1, CXCL6, DDX60, DPF3, DPP4, DVL1, FANCD2, FBXO5, FCER1G, FOXM1, GINS1, GINS3, GMNN, GRPR, HASPIN, HOXA13, IFIH1, IFIT2, IL1B, IL31RA, INCENP, IRAK2, IRF3, IRF7, ISG15, ITPKB, IVL, KCNJ8, KIF14, KIF2C, KIF4A, KIFC1, KISS1, KLRC1, LGALS9, LPXN, MCM2, MCM5, MCM7, MYD88, NCAPG, NDC80, NEK2, NETO2, OAS2, OAS3, PARP14, PDE4B, PKIA, PLAU, PLK1, PLXNA4, POLR3A, PRAP1, PRC1, PTPRM, RAC2, RALB, RGS4, RRM2, SH2B3, SLAMF8, SLX1A, STMN1, TBX2, TCF21, TICAM1, TICAM2, TNFSF4, TONSL, TOP2A, TRIM21, USP44, ZFP36, ZNF469, ZWINT
Column: NIHMS2045162-supplement-Supplementary_Table_4.xls-GO_MEMKSHV_KSKSHV_short_term-Unnamed_25

Genes (88): AIM2, AJAP1, ANXA1, APOBEC3B, ARC, ARHGAP29, BRCA2, BUB1, BUB1B, C5AR1, CCL5, CCNB1, CCNE2, CDC20, CDC25A, CDC7, CDCA8, CDK2, CENPF, CENPX, CHTF18, CNTD1, COL1A2, CXCL5, CYP24A1, DBF4, DONSON, DPP4, DTL, EID3, FNDC4, FOSL1, GABBR1, GINS2, GINS4, GPRC5D, HERC6, HSPH1, IFNA1, IKBKB, IL17RA, IL33, INCENP, IRAK2, IRF3, IRGM, KIF23, KIF2C, KIFC1, LGALS9, LRFN5, MAPK3, MAPKAPK3, MAVS, MCM2, MCM8, MYD88, MYH11, NCAPG, NR5A2, OAS3, PCDHB16, PDE4B, PKMYT1, PLK1, POLR3A, PRC1, PRLR, RACGAP1, RALB, RBM47, RIGI, SAMHD1, SPC24, STX1A, TACC3, TGFBR1, TICAM2, TLR3, TMEM108, TNFAIP3, TOP2A, TRIM26, TTBK1, TTK, USP18, USP44, ZWINT
Column: NIHMS2045162-supplement-Supplementary_Table_4.xls-GO_MEMKSHV_KSKSHV_short_term-Unnamed_26

Genes (91): AGT, AIM2, AKR1C1, ALPK2, ARHGAP6, ATAD5, BIRC5, BLM, BUB1, C5AR2, C7, CACTIN, CCNB1, CCND3, CCNE1, CDC20, CDC25A, CDCA5, CDCA8, CDT1, CLSPN, COL1A2, CXCL5, DCBLD2, DCHS1, DDX60, DLGAP5, DUSP1, FABP4, FBXO5, GINS2, GMNN, GNAT3, GTSE1, HASPIN, HAUS8, HGF, IFFO1, IKBKB, IL18, IL1B, IL33, INCENP, IRAK1, IRF3, IRF7, KIF22, KIF2C, KIF4A, KIF4B, KLRC1, MAPK3, MATN3, MAVS, MCM7, MCM8, MGLL, MTSS1, MYRIP, NCAPG, NLRP3, NR5A2, PPARG, PQBP1, PRAP1, PSMC3IP, PTHLH, PYCARD, RAC2, RACGAP1, RAD51AP1, RAPGEF3, RESF1, RRM2, SPAG5, TGFA, TGFBR2, TICAM1, TICAM2, TNFAIP3, TNFRSF11A, TOP2A, TRIM21, TRIP13, TTK, UPF1, USP44, WFIKKN1, ZAP70, ZBTB7B, ZWINT
Column: NIHMS2045162-supplement-Supplementary_Table_4.xls-GO_MEMKSHV_KSKSHV_short_term-Unnamed_27

Genes (92): AKR1C2, ANXA1, BGLAP, BLM, BUB1, C5AR1, CARD11, CAV1, CCL26, CCNB1, CCND1, CD14, CD274, CDC20, CDC25C, CDC7, CDCA5, CDCA8, CDK2, CENPF, CENPX, CLSPN, CXCR6, DLGAP5, DONSON, DTL, DUSP1, EGR1, ERRFI1, FCGR1A, GMNN, GPSM2, HASPIN, HHEX, IFI27, IKBKB, IL18, IL31RA, IL6, INCENP, IRAK1, IRF1, IRGM, KIF14, KIF2C, KLF4, MAP1S, MAPKAPK3, MATN3, MAVS, MCM4, MMRN2, MND1, MRAP2, MYD88, MYH11, NDC80, NEK2, OAS2, OAS3, PAK3, PCDHGA5, PDE12, PDXP, PIM1, PLA2G4A, POLA2, PPARG, PRAP1, PTGER2, RACGAP1, RAD51, RANGAP1, RRS1, SAMHD1, SEMA3A, SEPTIN6, SHFL, SPX, STING1, SVIL, TICRR, TNFRSF11A, TOP2A, TPX2, TRERF1, TRH, TRIM21, TTK, USP44, WIZ, ZWINT
Column: NIHMS2045162-supplement-Supplementary_Table_4.xls-GO_MEMKSHV_KSKSHV_short_term-Unnamed_28

Genes (99): AGT, AIM2, AKR1C1, APOBEC3B, AURKA, BDKRB1, BRCA2, BUB1, C5AR2, CAPN2, CCL5, CCND3, CDC7, CDCA5, CDKN2D, CDT1, CENPE, CIZ1, DDX60, DLGAP5, DTL, ECT2, F12, FANCD2, FBXO5, FCER1G, FCGR1A, FER1L6, FURIN, GHRL, GINS4, GPR3, GPSM2, GTSE1, HASPIN, IFI27, IL15RA, IL6, INO80, IRF1, IRF7, IRGM, KIF20B, KIF22, KIF2C, KIF4A, KIFC1, KNL1, LPXN, MAPKAPK3, MAVS, MCM4, METTL3, MYD88, NDC80, NEK2, NLRP3, NT5E, PAK3, PARP9, PCLAF, PLK1, POLG2, PPARG, PQBP1, PRAP1, PRKCZ, PRLR, PTK7, RAB11FIP4, RFC5, RGCC, RGMA, RGS4, RORB, RRM2, RTEL1, S1PR3, SHANK1, SIK1, SKA1, SLIT2, SPC24, TARBP2, TDRD12, TICAM2, TLR4, TNFSF4, TOP2A, TRAIP, TRAPPC12, TRIM5, TRIP13, TTK, UPF1, USP44, VIT, XDH, ZFP36
Column: NIHMS2045162-supplement-Supplementary_Table_4.xls-GO_MEMKSHV_KSKSHV_short_term-Unnamed_29

Genes (91): ADGRL2, BCAR3, BIRC5, CACNA1G, CACTIN, CAV1, CCL5, CCNB1, CCND1, CCRL2, CD14, CD274, CDC20, CDC25B, CDT1, CENPF, CGAS, CYP26B1, DBF4B, DDX60, DMBT1, DTL, DUSP1, ELN, FBXL15, FBXO5, FIGNL1, FURIN, GINS3, GPRC5A, GTSE1, HTR7, IFFO1, IKBKB, IL17RA, IL1B, IL4R, INCENP, IRAK1, IRGM, ISG15, KIF11, KIF23, KIF4A, KLRC1, LRWD1, MACIR, MAPT, MESP1, METTL3, MND1, MYD88, NDC80, NEK2, NLRP3, NUSAP1, OAS3, PALLD, PCSK1, PIM1, POLD1, PTGER4, RAET1E, RAG1, RRS1, RTEL1, SLC15A3, SLIT2, SPC24, SPRY1, TDRD12, TERF2, TICAM1, TICAM2, TIMELESS, TNFAIP3, TNFSF4, TPX2, TREX1, TRIM26, TRIM36, TRIM8, TRIP13, TTK, TTL, TYRO3, USP18, USP44, VIT, WIZ, ZWINT
Column: NIHMS2045162-supplement-Supplementary_Table_4.xls-GO_MEMKSHV_KSKSHV_short_term-Unnamed_30

Genes (84): AIM2, AKR1C1, ALDH1A3, ARHGAP6, BCL2L1, BIRC5, BUB1, CACTIN, CCDC69, CCL7, CCNB1, CCND1, CCNE2, CDC20, CDCA5, CDT1, CENPF, CLSPN, CYLD, CYP26B1, DDX11, DDX60, DNA2, DPF3, EGR3, ELN, ENDOG, ERCC1, EYA1, FBXO5, FGL2, GINS3, GIPC1, GOLGA8S, GPR65, HASPIN, HMGA2, HOXA13, IFI27, IKBKB, IL18, IL1B, INCENP, INO80, IRAK2, ISG15, KAT2B, KIFC1, KLRC3, LGALS9, MAPKAPK3, MAVS, MCM4, MMP15, NLRP3, NR1I2, PBK, PCDHA10, PDE2A, PDE4D, PRAP1, PRR19, RAD51, RAD54L, RGCC, RHOC, SAMHD1, SAPCD2, SLX1A, SORBS2, SPC24, STIL, STING1, TGFB1, TICAM1, TICAM2, TLR4, TRAPPC12, TREX1, TRIM26, TRIP13, TTLL12, USP44, ZFP36
Column: NIHMS2045162-supplement-Supplementary_Table_4.xls-GO_MEMKSHV_KSKSHV_short_term-Unnamed_31

Genes (85): ADAP1, ADRB2, AKAP6, ARG2, AURKA, AURKAIP1, BIRC3, BLM, BUB1, CAMK2N1, CCNB1, CCNE2, CD14, CD80, CDC25B, CDCA8, CENPF, CENPK, CIT, CSF1, CYP26B1, DBF4, DDX11, DDX60, DPF1, DUSP1, E2F1, ESR2, FADD, FANCM, FBXO5, FNDC4, GINS3, GIP, H1-5, HASPIN, IKBKB, IL15RA, IL1B, IRAK1, IRAK2, IRF1, ISG20, KIF11, KIF15, KIF18A, KLF4, KNL1, LGALS9, LIG1, LRFN5, LSM10, MCM2, METTL3, MMP15, NDC80, NEXN, OAS2, OAS3, P4HA1, PDE4B, PIN1, PLSCR1, POLR3A, PPARG, PRAP1, RAET1E, RANGAP1, RASA1, RESF1, RMI2, RRM2, SIK1, SIPA1, SLC15A3, TACC3, TDRD12, TERF2, TNFSF4, TREX1, TRIP13, TSPAN32, TTK, TTL, TTLL12
Column: NIHMS2045162-supplement-Supplementary_Table_4.xls-GO_MEMKSHV_KSKSHV_short_term-Unnamed_32

Genes (85): AIM2, ARRB2, AURKA, BIRC5, BRCA2, BRSK2, C7, CACNA1G, CACTIN, CCL2, CCL5, CCNB1, CCNE2, CD14, CD274, CDC25B, CDCA8, CDKN2D, CDT1, DBF4B, DDX60, DLGAP5, DNA2, DTL, DUSP1, EHMT2, EPHA2, FADD, FANCM, FEN1, FOSL1, GJD4, GMNN, GRK5, GTSE1, HASPIN, HOMER3, IFI27, IRAK2, IRGM, ITK, KAT2B, KIF15, KIF20B, KLRC3, LRFN5, MAD2L1, MAVS, MCM2, MCM3, MCM7, MMP19, MX2, MYBL2, NDC80, NOTCH4, P4HA1, PARP9, PCDHB7, POLB, PRAP1, PRC1, PSMC3IP, PTTG1, RAC2, RACGAP1, REC114, RESF1, RGMA, SLX1A, SMC2, SPC24, SRPK1, STIL, STING1, TACC3, TLR1, TLR4, TNFAIP3, TNFSF4, TPM1, TREX1, TRIM21, TRIP13, TTK
Column: NIHMS2045162-supplement-Supplementary_Table_4.xls-GO_MEMKSHV_KSKSHV_short_term-Unnamed_33

Genes (87): ADAMTS12, AIM2, AKR1C3, ALPK3, ATAD5, AURKA, BATF3, BIRC3, BIRC5, BRCA2, BUB1, CACNB3, CCL5, CCNB1, CD274, CDC25C, CDCA5, CDCA8, CDHR2, CDT1, CENPF, CENPX, CGAS, CIZ1, CXCL6, CYP26B1, DLGAP5, DPF3, DUSP1, EME2, ERCC1, EXO1, FABP4, FANCD2, GIT1, HASPIN, HGF, HOXA13, HTR1F, IQGAP3, IRAK1, IRF1, ITGA6, KIF18A, LIG1, LRRC70, MAPKBP1, MCM2, MCM4, MCM5, MCM7, METTL3, MKI67, MMP19, MTBP, MYBL2, NEK2, NR5A2, NRP1, P2RY8, PAX6, PDCD1LG2, PDE4B, PLAU, PNP, POU2F2, PRAP1, PROX1, RACGAP1, RFC5, SOCS3, SORBS2, SPC24, STIL, TARBP2, TICRR, TLR3, TNFAIP3, TNFSF4, TONSL, TOP2A, TREX1, TRIM21, TRIP13, TTK, TTLL12, ZWILCH
Column: NIHMS2045162-supplement-Supplementary_Table_4.xls-GO_MEMKSHV_KSKSHV_short_term-Unnamed_34

Genes (81): ADAMTS12, ADAMTSL4, AKAP6, B3GALT5, BCAR3, BIRC5, CACTIN, CAPN1, CCNB1, CD177, CDCA8, CDKN2D, CDT1, CENPE, CENPF, CSF1, CXCL1, CXCL6, DBF4B, DUSP1, ECT2, EDNRA, EGFR, EGR3, EME2, FADD, FANCD2, FBXO5, FSD1, GFER, GHRL, GINS4, HASPIN, HOXA13, IKBKE, IL31RA, INCENP, ITK, KLF2, KLF4, LMNA, LSM10, MAP1S, MAPKAPK3, MCM3, MCM7, MLKL, MMRN2, MTBP, MYO1G, NDC80, NLRP3, PARP9, PCDHB14, PCSK1N, PKMYT1, PLK4, PPARG, PRAP1, PSMC3IP, PTTG1, PYCARD, RAD54B, RFC5, RTEL1, SHB, SLFN11, SMAD6, SMC2, SPRY1, STIL, TARBP2, TCF21, TCHH, TGFB2, TLR1, TRIM5, TTK, USP44, WDR76, ZPR1
Column: NIHMS2045162-supplement-Supplementary_Table_4.xls-GO_MEMKSHV_KSKSHV_short_term-Unnamed_35

Genes (85): ADAMTSL4, AKR1C3, ANLN, AURKA, C3AR1, CACNB3, CCNE2, CD177, CDC25A, CDCA8, CDK2, CDT1, CENPE, CENPF, CENPK, CENPX, CGAS, CIT, CLSPN, DBF4B, DPF3, FBXO5, GPR78, GREM1, H2AX, HAUS8, IFI35, IKBKE, INCENP, IRF3, LRFN5, LSM10, MACIR, MATN2, MBLAC1, MCM8, METTL3, MKI67, MMRN2, NEK2, NLRC5, NTRK2, PAK3, PCDHB10, PDE2A, PDXP, PHLDA2, PQBP1, PRAP1, PRLR, PTGER4, PTTG1, PYCARD, RAD51AP1, RAD54B, RAET1E, RARG, RDH5, RECQL, RFC2, RGS16, RTEL1, RTP4, SPAG5, SPC24, TEC, TERB1, TICAM2, TLR3, TMEM229B, TNFSF4, TNFSF8, TOM1L2, TPM1, TRIM5, TRIM8, TRIP13, TSLP, TTK, TTLL12, TUBG1, UIMC1, WFDC1, WNT7B, ZMYND8
Column: NIHMS2045162-supplement-Supplementary_Table_4.xls-GO_MEMKSHV_KSKSHV_short_term-Unnamed_36

Genes (80): ADGRE2, ADRA1B, AIM2, AJUBA, ALPK3, ANLN, AP5S1, AURKA, BCAR3, BIRC5, BLM, BUB1, CACTIN, CCL5, CCNB1, CCNB2, CD274, CDC25C, CDCA8, CDT1, CENPE, CENPF, CHMP6, DBF4B, DLGAP5, DMBT1, DONSON, DPF1, ESR2, EZH2, FADD, FANCD2, FBLN1, FCER1G, GINS2, HASPIN, IFNE, IKBKB, IKBKE, IL18, IL31RA, ILRUN, INCENP, IRF3, KDM8, KNTC1, LYPD1, MAD2L1, MATN2, MEPCE, MKI67, MND1, MSC, MYO1G, NLRC5, OAS3, PKMYT1, PRC1, PRLR, PYCARD, RAB11FIP4, RAD51, SPINK1, STING1, STN1, TACC3, TBC1D3, TFPI, TICAM2, TLR4, TONSL, TOP1, TPX2, TREX1, TRIM5, TRIM8, TRIP13, TYRO3, USP44, ZFP36
Column: NIHMS2045162-supplement-Supplementary_Table_4.xls-GO_MEMKSHV_KSKSHV_short_term-Unnamed_37

Genes (74): ANLN, BIRC5, BUB1, C5AR1, CCNB2, CCND1, CD14, CDC7, CDCA8, CDKN2D, CENPF, CLSPN, CRB1, DDX60, DLGAP5, DPF1, DUSP1, EME2, ERCC1, FANCD2, FBLN1, FBXO5, FMN2, GHRL, GPR65, GTSE1, HOXA13, IFI35, IL18, INCENP, IRF1, IRF7, ISG15, KISS1, MAVS, MCM2, MYD88, NLRC5, NPLOC4, NUSAP1, OAS3, PAGR1, PDE4B, PDE4D, PNP, POLE2, PSMC3IP, PTGER2, RAD51AP1, RAD54L, RECQL, RFC3, RFC5, SLA2, SLC15A3, SPAG5, SPHK1, STMN1, TBC1D3G, TCF21, TEC, TGFB2, THAP11, TLR4, TP73, TPX2, TRIM5, TSLP, TTBK1, TTK, TTLL12, TYRO3, VWA1, WDR76
Column: NIHMS2045162-supplement-Supplementary_Table_4.xls-GO_MEMKSHV_KSKSHV_short_term-Unnamed_38

Genes (76): ADAMTS1, ADAP1, ANTXR1, BRCA2, BUB1, CAMK2N1, CCL5, CCNB1, CD14, CD177, CDC25C, CDH2, CDT1, CENPF, CENPX, CIT, CLPB, CXCL5, DCSTAMP, DLGAP5, DPF3, DUSP1, DUSP3, EID3, EME2, FANCM, FBXO5, FCER1G, FGL2, FNDC4, GINS4, GLP2R, GREM1, HDAC1, HECW2, HOXA13, IL15RA, IL18, IL1A, ILRUN, INCENP, IRGM, ISG20, JPH2, KCTD13, KIF23, KIFC1, KLRC3, MAVS, MCM7, MLC1, MND1, MYD88, NEK2, NET1, NT5E, PAF1, PARP14, PARP9, PASK, PKMYT1, PLK4, PLSCR1, PRAP1, PTGER1, RBM14, SLC15A3, SPRY2, TACC3, TLR4, TRIP13, USP44, VPS4A, VWA1, WIZ, ZWILCH
Column: NIHMS2045162-supplement-Supplementary_Table_4.xls-GO_MEMKSHV_KSKSHV_short_term-Unnamed_39

Genes (77): ANO1, ANTXR1, ASPM, ATAD5, BCL7B, BCR, BIRC3, BLM, CCL5, CCNB2, CCRL2, CDC25A, CDC25C, CDCA8, CDKN2D, CDT1, CENPE, CGAS, CLSPN, COL11A1, COL9A2, DLG4, DNMT1, DPF3, DUSP1, EDNRA, EGFR, EPHA2, FANCD2, FAT3, FUS, GATA2, GIPC1, GTSE1, HASPIN, HECW2, HGF, IFI44L, IL17RE, IL1A, INO80, IRF3, IRGM, KATNB1, KIF11, KIF4A, KLF4, KRT14, MCM8, MRAP, MSC, MTBP, MX2, MYD88, NLRP3, NPLOC4, PARP14, PLSCR1, POLD1, PRAP1, PTGER2, PTGER4, RAD51, RBM47, RMI2, SIPA1L3, SLA2, SLC15A3, SOX9, SPAG5, SRPK1, STN1, TICAM2, TNFSF4, TNFSF8, TTBK1, USP44
Column: NIHMS2045162-supplement-Supplementary_Table_4.xls-GO_MEMKSHV_KSKSHV_short_term-Unnamed_40

Genes (71): ANLN, ARHGAP24, BCL10, BCL7B, BCR, BLM, BMAL1, C5AR1, CAPN2, CCNB1, CDC25A, CDCA8, CENPF, CENPK, COL9A2, CTC1, DUSP1, DYNC1H1, EGFR, FABP4, FANCM, FBXO5, FURIN, GOLGA8S, GPSM2, HASPIN, HECW2, IKBKB, IKBKE, IL7, INCENP, IRF7, IRGM, ITGB6, KIF15, KLRC3, KPNA2, LOXL3, LPAR1, MAD2L1, MCM3, MGLL, NEK2, PIN1, PKMYT1, PKP2, PPARG, PRAP1, RAD51, RAD51AP1, RAD54L, RASIP1, RASSF5, RBM47, RBPJ, RORB, SDK1, SIGIRR, SMARCAL1, SRPK1, STN1, TICRR, TP73, TRERF1, TREX1, TRIP13, TTBK1, TTK, USP18, USP44, WNT7B
Column: NIHMS2045162-supplement-Supplementary_Table_4.xls-GO_MEMKSHV_KSKSHV_short_term-Unnamed_41

Genes (76): AIM2, ANLN, ANXA1, BCL10, BCL7A, BCL7B, BIRC3, BRCA2, BUB1, CCND1, CDCA8, CDK1, CDT1, CLPB, CLSPN, CSF1, CYP27C1, DDX60, DLGAP5, DPF1, DUSP1, FANCM, FAT4, FBLN5, FBXO5, FGFR2, GHRL, GRPR, H2AX, HASPIN, HROB, IL4I1, ISG15, ITGA6, JPH2, KIF15, KIF4B, KLF4, KPNA2, LOXL3, MAD2L1, MBLAC1, MC1R, MND1, MYBL2, NFKBIA, NLRC5, NLRP3, NUSAP1, PDE4D, PPARGC1B, PRC1, PRIM1, PSRC1, PTGER4, PYCARD, RAD51, RAD54B, RAP1GAP2, RTN4RL1, SEC14L1, SLX1A, SMC2, SPAG5, SYT11, TGFBR2, TICRR, TIMELESS, TLR1, TNFSF4, TOP2A, TREX1, TRIP13, TSLP, TSPAN32, USP44
Column: NIHMS2045162-supplement-Supplementary_Table_4.xls-GO_MEMKSHV_KSKSHV_short_term-Unnamed_42

Genes (72): ADGRG1, ANLN, ASPM, BCL7A, BRCA1, BUB1, C5AR1, CCL5, CCND1, CDC25A, CDC25C, CDKN2D, CKS2, COL11A1, COL5A2, DLGAP5, DMBT1, DSG2, DTX3L, ECT2, EDNRA, ENDOG, FANCD2, FBLN5, GEM, GJB3, GPR68, GTSE1, IFNA13, IRF1, IRF3, MAD1L1, MAD2L1, MAPKAPK3, MCM3, MLKL, MYBL2, NFKBIA, NFKBIB, NLRP3, NT5E, PARP9, PCDHB9, PDE4B, PPP1R10, PRAP1, PRLR, RACGAP1, RAD51, RAD54B, RBM47, RGCC, SAMHD1, SEPTIN6, SLAMF8, SMARCD1, SMC2, SPDYE8, STIL, TBC1D3L, TICAM2, TLR3, TLR4, TLR6, TONSL, TREX1, TRIM5, TRIP13, TSPAN32, TTK, UIMC1, WDR76
Column: NIHMS2045162-supplement-Supplementary_Table_4.xls-GO_MEMKSHV_KSKSHV_short_term-Unnamed_43

Genes (75): ADAMTS1, AIM2, AKR1C3, ANGPTL7, ASPM, BCL7A, BLM, BRCA1, BUB1, C5AR1, C5AR2, CCL5, CCNB1, CD274, CDT1, CENPE, CENPF, CENPK, COL5A2, DBF4, DCTN2, DLGAP5, DUSP1, EME2, FABP4, FANCM, FIGNL1, GMIP, H2AX, IGF1, IKBKB, INCENP, IRF7, ITK, KIF20B, LGALS9, MAD2L1, MEPCE, MYD88, NEK2, NFKBIB, NLRP3, NUSAP1, PAF1, PAX8, PDE2A, PDE4D, PKP2, POLG2, PPARG, PTGER1, PTGER4, PYCARD, RAD54L, RGCC, RGS16, SACK1D, SAMHD1, SEMA7A, SLC15A3, SMARCD1, SOCS1, STIL, STING1, SYT11, TENM3, TICAM1, TIMELESS, TLR1, TMEM100, TONSL, TTBK1, TUBG1, USP44, ZWILCH
Column: NIHMS2045162-supplement-Supplementary_Table_4.xls-GO_MEMKSHV_KSKSHV_short_term-Unnamed_44

Genes (73): ACTC1, AIM2, ANGPTL7, ASPM, BCL10, CCL5, CCND1, CD274, CD68, CDC25B, CDK2, CDKN2D, CDT1, CLDN14, CLPB, CLSPN, COL9A3, CYLD, DBF4B, DDX60, DUSP1, DVL1, EID3, EME2, FANCD2, FGFR2, FZD8, GIT1, GMNN, GPR3, GTSE1, HASPIN, HLA-DMB, IFI35, IL18R1, INCENP, IRF1, IRF7, KIF4A, KLF4, KLRC3, MILR1, PENK, PPARG, PRAP1, PRC1, PTGER1, RAET1E, RASSF5, RECQL, RGCC, RIPK3, RMI2, RTP4, SAMHD1, SMARCD1, SMC2, SOX9, SPAG5, STING1, TBC1D3, TBC1D8, TBX2, TFPI, TIMELESS, TLR3, TLR6, TRIP13, TTL, TUBG1, USP44, WDR76, ZWILCH
Column: NIHMS2045162-supplement-Supplementary_Table_4.xls-GO_MEMKSHV_KSKSHV_short_term-Unnamed_45

Genes (72): BIRC3, BLM, BRCA2, BUB1, C5AR2, CCNB1, CD14, CD9, CDC25A, CDH1, CENPE, CENPF, CIZ1, CKS2, COL5A1, COL9A3, DMBT1, DSG2, EME2, ERCC1, EXO1, EZH2, FBXO5, FCHO1, FGL2, FSD1, GEM, GPR3, GPSM2, GUCY2F, HASPIN, HDAC1, HECW2, HLA-DMB, IFNE, INCENP, IRF1, IRGM, LGALS9, MAPKAPK3, MCM8, NEK2, NFKBIA, NPPB, ORAI1, PAF1, PDE4D, PDXP, PENK, PLEK, PRAP1, PRIM2, PYCARD, RACGAP1, RBM14, RECQL, RFFL, RGCC, RMI2, SIRT6, SOCS3, STING1, STMN1, TBC1D3G, TICAM1, TICRR, TRIM21, TSLP, TTK, TYRO3, ZFP36, ZWILCH
Column: NIHMS2045162-supplement-Supplementary_Table_4.xls-GO_MEMKSHV_KSKSHV_short_term-Unnamed_46

Genes (64): ADAMTS1, AKAP8, ALKBH4, BCL7B, BLM, C8G, CCL26, CCL5, CCNB1, CD68, CD80, CDH15, CENPK, COL16A1, COL5A1, CRTAM, DLG1, DPF1, EME2, EZH2, FBXO5, FEN1, FGL2, HASPIN, IFI35, IGF1, IKBKB, INCENP, IRF1, IRF9, ISG15, KIF23, KLF4, KRT15, NEBL, NEK2, NES, NET1, NLRP3, PAK1, PARP14, PCSK1N, PLA2G4A, PPP1R10, RAD51AP1, RDH14, SAMHD1, SIRT6, SLFN11, SPHK1, TBC1D25, TGFBR2, TLR1, TLR4, TLR6, TPX2, TREX1, TRIP13, TTK, UIMC1, USP44, WRAP53, ZFP36, ZFP42
Column: NIHMS2045162-supplement-Supplementary_Table_4.xls-GO_MEMKSHV_KSKSHV_short_term-Unnamed_47

Genes (70): ACTC1, ADH6, BRCA1, BRCA2, BUB1, CACNB3, CCL5, CD14, CD80, CDC25B, CDC25C, CDC7, CDT1, CENPK, CLSPN, COL16A1, CXCL6, CYP26B1, DDX60, DGKG, ERCC5, FANCD2, FBXO5, FCHO1, FEN1, GJC2, IL1A, IL1RAP, IRF1, IRF3, MAD2L1, MCM4, NUSAP1, PAGR1, PARP9, PDXP, PIK3AP1, POLE2, PRC1, RAD51, RAET1E, RBM14, RBM47, RFC2, RHOG, SEMA3D, SERPINH1, SGO2, SIPA1, SIPA1L3, SLC15A3, SMC2, SPAG5, STING1, STMN1, TACC3, TARBP2, TGFB1, TICAM1, TICAM2, TICRR, TLR3, TLR4, TNFSF8, TRAIP, TRIM36, TRIP13, TTK, USP44, WRAP53
Column: NIHMS2045162-supplement-Supplementary_Table_4.xls-GO_MEMKSHV_KSKSHV_short_term-Unnamed_48

Genes (70): ADAMTS1, AKAP8, AMIGO2, ARHGAP24, ARRB2, ATAD5, AURKAIP1, BCL2L1, BCL7A, BCR, BRCA2, BUB1, C5AR2, CCL5, CD14, CDC25A, CENPF, CGAS, CNTD1, CRTAM, CXCL6, CYLD, DLG1, DONSON, ECT2, EID3, ERCC5, FANCA, FGL2, GABBR1, GAP43, GIT1, GTSE1, HASPIN, IL4R, INCENP, IRF7, KIF23, KIF4A, KIFC1, KLF4, KLKB1, KLRC3, LRP8, MAPT, MCM4, MYD88, MYO1G, NPPB, PARP9, PDCD1LG2, PML, PTGER4, PYCARD, RACGAP1, RAD51, RHOC, RTEL1, SACK1D, SCRIB, SERPINH1, SOCS1, SPHK1, SPRED3, STING1, TLR4, TNFRSF11B, TREX1, UIMC1, WAS
Column: NIHMS2045162-supplement-Supplementary_Table_4.xls-GO_MEMKSHV_KSKSHV_short_term-Unnamed_49

Genes (67): ATAD5, BIRC3, BUB1, C9, CCL5, CCNB1, CDT1, CENPK, CLPB, CYP26B1, DUSP1, EZH2, FANCD2, FANCM, FIGNL1, GINS3, GJC2, H2AX, HLA-DMB, IFI35, IFI44L, IFNE, IKBKE, IL1A, IRF1, IRF3, KLF4, KRT16, LGALS9, LY96, MKI67, NEBL, PCDH1, PDCD1LG2, PIN1, PRAP1, PRC1, PTGER2, RASA1, RESF1, RGS7, RTEL1, SAFB2, SERAC1, SHFL, SLAMF8, SLC15A3, SMARCD1, SPX, TAFA3, TBX2, TEC, TFPT, TGFB1, TICAM2, TICRR, TNFRSF11B, TOP2A, TPPP, TREX1, TRIP13, TTBK1, TUBG1, TYRO3, WAS, WFDC1, XRCC1
Column: NIHMS2045162-supplement-Supplementary_Table_4.xls-GO_MEMKSHV_KSKSHV_short_term-Unnamed_50

Genes (65): ANKLE1, BCR, BRME1, BUB1, CCND1, CCNP, CD9, CDHR4, CENPF, CGAS, CNTD1, COL1A1, CXCL6, CYLD, DTX3L, FBXO5, FCER1G, GIT1, GTSE1, HNF4G, IL4I1, INCENP, INO80C, IRAK1, IRAK4, IRF7, IRGM, KIF11, KLRC3, KNSTRN, KRT81, LGALS9, MAD2L1, MAPK7, NLRC5, NUSAP1, PAK1, PARP9, PDE3A, PDE4B, POLE, PRAP1, PTGER4, PYCARD, RACGAP1, RASAL3, SAMHD1, SERAC1, SLC25A22, SMC2, SPAG5, SPHK2, TAS1R3, TICAM2, TICRR, TLR1, TOP6BL, TREX1, TRIM5, TTK, UIMC1, WDR76, XRCC1, ZFP36, ZWILCH
Column: NIHMS2045162-supplement-Supplementary_Table_4.xls-GO_MEMKSHV_KSKSHV_short_term-Unnamed_51

Paper: PMC12068558 (part 1 of 19)
